Source: Rummagene, which extracts columns of genes from supplementary tables. Genes are given as human symbols even where the study used another organism, and not in the table's order.

Genes (15): ERG, COL4A3, AURKB, CCND2, ANGPTL4, PDGFB, SERPINA5, TEK, COL5A2, POSTN, LPL, ANGPT1, EPHB2, VEGFD, PECAM1
Column: 12967_2021_3031_MOESM3_ESM.xls-uniCox-Univariate_and_multivariate_Cox_regression_analyses_of_the_prognostic_genes_to_OS_in_LUAD_patients
Caption: analysis to explore the prognostic role of these genes among LUAD patients (Additional File **3**)  Additional file 3:Table S2. Univariate and multivariate Cox regression analyses of the prognostic genes to OS in LUAD patients

Genes (153): PLPP3, CCN1, ETV2, ADGRB1, LEP, IGF1, EGF, SOX7, VAV2, FLT1, NOTCH4, OLR1, PTK2, TEAD2, NRP1, TIMP3, COL3A1, LPL, CCL11, ITGB3, TEK, S100A4, ARNT, COL5A2, HEY1, VEGFD, CXCL5, TNFRSF21, JAG1, SOX18, ID1, SPHK1, APP, TGFB2, DLL1, SPP1, TEAD1, EPHB4, HIF1A, LUM, CD44, FSTL1, TIMP2, AURKB, HEY2, FOXC1, AGTR2, MEF2C, FGF1, LRPAP1, NOTCH1, THBD, NRP2, S1PR1, CXCL6, CCN2, SOX17, TGFB1, PDGFB, ENG, TEAD4, FLT4, STC1, LAMA5, SLCO2A1, MSX1, THBS1, VEGFC, COL4A3, MMP3, EDNRB, EFNA1, TGFBR1, PGLYRP1, TYMP, CTNNB1, POSTN, PRG2, CDH5, EFNA3, ID3, CNMD, ITGAV, PLAU, MMP2, ENPP2, KDR, IFNG, ACTB, ANPEP, PLG, NR2F2, TGFA, JAG2, EPHB2, MMP7, ANGPT2, ERG, CD34, CXCL10, FGFR1, FOXC2, TIE1, SERPINF1, TNFAIP2, ANGPT1, COL18A1, ANGPTL4, MDK, VEGFA, CXCL3, EFNB2, PECAM1, HES1, STAB1, CXCL9, MMP9, HGF, TNF, PDGFA, IFNA1, PTGS1, CCND2, CXCL1, HAND2, CCL2, KCNJ8, TEAD3, YAP1, CD36, VCAN, FGFR3, THBS2, CXCL8, IL6, ANGPTL3, PROK2, EREG, VTN, FGF2, PROX1, AKT1, IL1B, PF4, PLXDC1, IFNB1, PPBP, RBPJ, SERPINA5, TIMP1, PGF, DLL4, APOH
Column: 12967_2021_3031_MOESM2_ESM.xls-Supplymentary_Table-Angiogenesis_related_genes
Caption: tumor samples and 535 LUAD samples. Angiogenesis-related genes were obtained from previous research (Additional File**2**)  Additional file 2:Table S1. Angiogenesis related genes

Paper: PMC8380343
